Gene lists read by software from the paper's tables and supplementary files (Rummagene). Names were converted to human gene symbols, whatever the organism studied; row order is not kept.

Genes (6): CP, FMOD, MCAT, PPP1CB, TFF2, TKT
Column: main.nxml-Table_3-Variables

Paper: PMC10950661
